Source: Rummagene, which extracts columns of genes from supplementary tables. Genes are given as human symbols even where the study used another organism, and not in the table's order.

Genes (17): IL13, IL22, CD4, PTPRC, IL17A, CD14, FUT4, KIT, CEACAM8, IL7R, NCAM1, CD33, KLRB1, EOMES, CD8A, CD19, CD7
Column: Table_2.docx-0-Antibody_and_beads

Paper: PMC10925672
